Paper: PMC8052767
Gene lists read by software from the paper's tables and supplementary files (Rummagene). Names were converted to human gene symbols, whatever the organism studied; row order is not kept.

Column: 13020_2021_Article_442.nxml--Gene
Caption: binding each other. The degree value represents the connectivity of the target. The top **5**  Core targets of S. officinalis against H. pylori infectionAKT1VEGFAEGFRSRCCCND1
Genes (5): VEGFA, CCND1, SRC, AKT1, EGFR

Column: 13020_2021_442_MOESM1_ESM.xlsx-Table_S1-Table_S1_Corresponding_targets_of_8_active_ingredients_in_S_officinalis
Caption: the above results, a drug-disease-target network was constructed, which was comprised of 59 nodes (**1**)  Additional file 1: Table S1. Corresponding targets of 8 active ingredients in S. officinalis. Table S2. GO analysis for potential targets, BP, Biological process, CC, Cellular components, MF, Molecular function. Table S3. KEGG pathway enrichment analysis
Genes (49): MMP3, MMP2, CXCR1, FLT4, HSP90AA1, CYP1B1, CFTR, PIK3CA, TTR, XDH, MTOR, MET, ERBB2, CYP2C19, FGF2, AKT1, ABCG2, CDK6, NOS2, F2, PLK1, AURKA, SRC, DAPK1, VEGFA, CCND1, BCHE, PPARG, MAPT, TERT, MMP9, ABCB1, AHR, GSK3B, SERPINE1, SELP, PTGS2, PIK3R1, EGFR, ESR1, MPO, TOP2A, KDR, BRAF, HPSE, CDK2, PTPN11, RAF1, ABCC1
